Paper: PMC6147639
Source: Rummagene, which extracts columns of genes from supplementary tables. Genes are given as human symbols even where the study used another organism, and not in the table's order.

Column: pone.0204236.s004.xlsx-10_5vs12_5-Genes
Caption: 3A (S3 Table, pathway enrichment analysis for consecutive time point comparisons are present in **S4 Table**)  Pathway enrichment for differentially expressed gene sets between non-pregnant uterus and different embryonic stages.Each worksheet contains enriched pathways specific the indicated time point comparison.(XLSX)  Click here for additional data file
Genes (38): AURKA BDNF BIRC5 BMP3 CAPN6 CCNB1 CPN1 CXCL9 DNMT1 EZH2 FUT2 GAL3ST2 GUCY1A1 H2AC7 HAT1 HMGB2 HTR2B IL15 IL1RN LBR LCK LMNB1 MCM5 MMP10 NR1H4 PIK3CD PLK1 PROC PTGDR PTH2R RDH12 RPIA SFRP1 TAS1R2 TDO2 UGP2 ULK1 WNT10A

Column: pone.0204236.s004.xlsx-15_5vs17_5-Genes
Genes (15): APOA1 ATP2B2 CD69 CTSG CYP27B1 EFNA4 GPR87 GSTO1 MMP7 NR4A2 PPM1D PRF1 RBP2 SCEL VCAM1

Column: pone.0204236.s005.xlsx-E6_5-E8_5-Upstream_Regulator
Caption: (IPA) [38] was applied to define upstream regulators relevant for each set of DEGcts (**S5 Table**)  Defined upstream regulators.Upstream regulators corresponding to the differentially expressed genes defined for each consecutive time point comparison are listed. For each upstream regulator, the functional role and functional direction (either activating or inhibiting their downstream targets) as well as their downstream reported (human) genes are indicated.(XLSX)  Click here for additional data file
Genes (58): ACKR2 BCL6 CD40 CD40LG CSF2 E2F6 EIF2AK2 EIF4E EZH2 GSK3B HDAC2 HIC1 HMGA1 HOXA10 ID2 IFNA2 IFNAR2 IFNG IFNL1 IKBKG IL12A IL15 IL1B IL2 IL3 IL5 IL6 INSR IRF1 IRF7 ISL1 ITK JAK2 LCN2 MAPK1 MRTFA MRTFB NR3C1 OSM PPARA PRL RELA SIRT2 SMARCB1 SOAT1 SP1 SPI1 SREBF1 SREBF2 SRF STAT1 TLR2 TLR3 TLR4 TLR9 TNF TNFSF10 TRIM24

Column: pone.0204236.s005.xlsx-E8_5-E10_5-Upstream_Regulator
Genes (45): ANXA7 ARNT CCN5 CCR2 CD40LG CD44 CSF2 DKK1 FGF8 FOS FOXM1 GDF2 HDAC2 HNF1A HOXA10 HRAS IGF1R IGF2 IL10RA IL1B IL1RN IL5 LHX1 NAMPT NCOA4 NR3C1 PGR PPARGC1A PPIF PRKCA PTGER4 SNAI1 SPI1 SRF TFAP2A TLR3 TLR7 TNF TREM1 TWIST1 VDR VEGFA WNT5A ZBTB20 ZEB1

Column: pone.0204236.s005.xlsx-E10_5-E12_5-Upstream_Regulator
Genes (19): CCND1 CSF2 E2F1 E2F3 ESR1 FOXM1 HDAC1 HDAC2 HGF IL6 MITF NUPR1 PTGER2 RABL6 RB1 SMARCB1 TBX2 TNF TP53

Column: pone.0204236.s005.xlsx-E12_5-E15_5-Upstream_Regulator
Genes (13): CDKN1A CSF1 CSF2 E2F1 HGF IFNG IL2 IL3 INSR MED1 PPARG SOX11 TBX2
